Paper: PMC4156347
Gene lists read by software from the paper's tables and supplementary files (Rummagene). Names were converted to human gene symbols, whatever the organism studied; row order is not kept.

Column: pone.0106471.s002.xls-A_List_of_260_genes-Unnamed_2
Caption: reduced in MoDCs from aged donors as compared to young subjects (Fig. 1A, B, **Table S1**)  A list of 260 genes with expression changes in DCs associated with donor age and meeting the criteria of p <0.05 (student's t -test), FDR <5%, and fold change ≥1.5. (XLS)  Click here for additional data file
Genes (252): REEP1, CD3E, HADH, CTNND1, IPO9, BRD4, EVC, NELL2, PLEK, CD58, PVRIG, OPLAH, CCT6B, RIN1, PLK2, LTA, SH3BP5, SIDT1, MC1R, BAHCC1, MLX, TESPA1, PLXNA1, AKR1C2, TRPM2, LIF, DDX11, APP, PXN, VCPIP1, CEBPD, GM2A, SLC66A1, CPEB3, TMEM97, SNED1, GTSE1, ITGB1BP1, PHGDH, CD226, ACP3, NPHP4, BTRC, PACS2, MCM7, GRAMD4, CKB, NLRP1, SELL, MRPS15, PLXNC1, PIPOX, DUT, ALDH1A1, RAB2A, PLK4, TPX2, KRAS, GAS2L1, PABPN1, LILRB3, CDC20, MLLT3, CPT1A, ITK, CYTH4, SATB2, SAR1A, SPTBN1, TNPO2, GPD1L, SOCS6, ZNF205, AQP7, IFITM2, PTGIS, CCR7, CXCL10, KATNIP, EMILIN2, BLTP3B, PTPN2, VPS33A, FZD1, KYNU, CHD3, ZBTB38, ACACB, ISG20, ENPP2, DMAC2L, PLXNB2, MX1, TRIB1, PIGN, DHFR, DPP4, GRK5, TLK1, SIRPG, PTPN1, CRLF3, MAOA, OAZ2, NCKIPSD, FRY, PRRT2, FAM90A1, IFIT3, HMGB2, TCAF1, WWC3, FEN1, PAICS, GAMT, DDO, PIMREG, UNC93B1, EDEM2, KIF14, ANKRD36B, HEBP2, CD93, TLR6, MCUB, ALMS1, MYBPC3, CD8A, DSCC1, TXNRD2, HOXA1, IDUA, SNPH, S100B, CD8B, RFC3, SLC22A4, HMMR, N4BP2L1, ALDOC, CD7, ZBTB44, SRD5A3, ORC1, APC, MAL, CCDC28B, SLC35D2, GIMAP5, PVR, CACNB2, ADAM12, PLAC8, IFIT5, TBX19, AFG2B, SERPINE2, CDC42EP2, USP11, DAGLA, EXOSC2, SLC16A7, KMT2A, CD3D, AKR1C1, DUOX2, DDX39A, FYB1, UNC5B, MVB12B, BCL11B, MYLIP, RPS6KA5, SLC22A5, LAT, LRP3, KLHL3, CDK2, TAF1B, HSPG2, BIRC5, TSPAN15, JUP, SHROOM2, ZNF34, TRIM3, AMPD3, MKI67, UGGT2, CD96, HLX, ANPEP, IFIT1, PBK, RNF144A, CTIF, LDLR, TGIF2, PRKCQ, CALR, ABLIM1, OGG1, CCNE2, ASGR2, TIPRL, FUT8, CD3G, PA2G4, ZAP70, RRAS2, MANBA, ARHGAP35, CAMK2G, HELLS, RAD54L, CCZ1B, KIF4A, ITPR3, ULK2, CYFIP2, SIGLEC5, LCK, LRRC32, IFITM1, SLC12A9, MED14, CXCL9, H4C3, SLCO3A1, BAG2, TXK, MAP3K20, MCM2, PSMC3, MAP2K5, ATP10A, RABEP1, TRPV1, SOCS2, SLC16A5, LAMC1, KLHL27, IFFO1, FICD, PTEN, DESI2, ACSF2, PDK3, ABCC3, NRIP1, SLC38A1, ZC2HC1A

Column: pone.0106471.s003.xls-Fold_changes-Unnamed_2
Caption: several categories including immune response, cell migration and cell cycle (Fig. 3A–C, Table 3; **Table S2**)  Classification by cellular function of genes displayed in Figure 3 . These are genes with age-associated expression changes in cells derived from 4 young and 5 aged individual donors. Expression level means, standard errors, p-statistics and per-array values are tabulated.(XLS)  Click here for additional data file
Genes (141): PLEK, ABLIM1, RRAS2, ORC1, PVR, CD8B, ACACB, SNED1, CDK2, GTSE1, ADAM12, DPP4, IFIT1, CRLF3, APC, BIRC5, RAD54L, RPS6KA5, FYB1, MLLT3, AKR1C1, ITGB1BP1, TIPRL, HSPG2, NLRP1, IFITM1, CD96, SRD5A3, PXN, CD93, ZNF205, CHD3, SELL, TPX2, JUP, PHGDH, PTPN2, LCK, TAF1B, CACNB2, LTA, PLK2, TGIF2, LAMC1, IFITM2, PA2G4, PIPOX, CD7, FEN1, CTNND1, ENPP2, VCPIP1, CD58, HLX, ALMS1, LRRC32, PLXNA1, MLX, ISG20, ZNF34, S100B, DDX39A, CCNE2, EMILIN2, KIF4A, MED14, CTIF, HELLS, LIF, ITPR3, PTEN, MAL, RFC3, PABPN1, SHROOM2, GAS2L1, AKR1C2, CD8A, PTPN1, GIMAP5, PLXNC1, BRD4, SIRPG, HADH, ITK, MRPS15, FUT8, TNPO2, CEBPD, NRIP1, LILRB3, MX1, MC1R, MAP3K20, SERPINE2, MCM7, SATB2, CCR7, KRAS, MAOA, ASGR2, FZD1, KMT2A, PSMC3, TLR6, CALR, CXCL9, TLK1, OGG1, BTRC, ARHGAP35, CD226, PRKCQ, LDLR, EXOSC2, TXNRD2, MKI67, ALDH1A1, MCM2, TBX19, CYFIP2, BCL11B, SIGLEC5, DUOX2, CPT1A, CD3D, GPD1L, CDC20, NPHP4, LAT, UNC93B1, SOCS2, TRIB1, PLK4, IFIT3, MYBPC3, DDX11, PBK, CXCL10, CYTH4, CAMK2G

Column: pone.0106471.s003.xls-Heat_maps-Unnamed_2
Genes (146): TBX19, LILRB3, FUT8, SERPINE2, ARHGAP35, HADH, TRIB1, CCNE2, RRAS2, PRKCQ, CTNND1, KYNU, CHAF1A, IFITM2, CD3D, MLX, AKR1C2, SIGLEC5, MAP3K20, ALDH1A1, CPT1A, IFIT1, ASGR2, PXN, HMGB2, PLK2, CDC20, CALR, ADAM12, CXCL10, OGG1, KIF4A, ALMS1, MRPS15, NUSAP1, PLK4, KRAS, CD8B, ITPR3, BCL11B, PABPN1, SRD5A3, MKI67, ZAP70, NLRP1, GIMAP5, MED14, FYB1, ACACB, PA2G4, TLK1, ITGB1BP1, LTA, CDK2, GTSE1, SHROOM2, TGIF2, HSPG2, PHGDH, MCM7, MAL, GAS2L1, ISG20, APC, MLLT3, MX1, ENPP2, BTRC, AKR1C1, KMT2A, EMILIN2, LDLR, TLR6, BRD4, CD7, UNC93B1, DPP4, CD58, CRLF3, CTIF, S100B, MAOA, SELL, NRIP1, LAT, PTPN1, LIF, RFC3, IFIT3, ABLIM1, PTPN2, FEN1, PSMC3, DUOX2, BIRC5, MCM2, JUP, IL23A, TAF1B, CEBPD, SATB2, RPS6KA5, ORC1, TIPRL, PLXNC1, MYBPC3, SNED1, PIPOX, TXNRD2, SIRPG, LRRC32, CD93, CCR7, PLEK, CYTH4, CHD3, CXCL9, MC1R, IFITM1, ITK, RAD54L, EXOSC2, HLX, PLXNA1, VCPIP1, PVR, CD96, CACNB2, SOCS2, CD226, GPD1L, TOP2A, TPX2, LCK, FZD1, NPHP4, HELLS, PTEN, DDX11, ZNF205, CD8A, CAMK2G, DDX39A, ZNF34, PBK, LAMC1
